Source: Rummagene, which extracts columns of genes from supplementary tables. Genes are given as human symbols even where the study used another organism, and not in the table's order.

Genes (420): PBRM1, FST, CDKN2A, NCOA4, DUX4, IL7R, SMARCA4, F5, C2, FOXR1, EIF1, PBX1, CLTC, ETV1, PRRX1, FLCN, CR1, KDM5A, PHOX2B, ERCC5, ATR, PER1, CRTC1, FAM47C, MDM4, SSX1, PLCG1, OXR1, A1CF, ELK4, BCL11B, SGK1, PPFIBP1, PCM1, PRDM16, HLA-A, CNTRL, FANCD2, AFDN, NF1, CHST11, TBXT, HOXC11, TPM4, ALB, EPS15, CIC, ID1, AFF3, IL6ST, FEV, TFRC, ESR1, ZNF479, NFE2L2, ZCCHC8, ZBTB16, C7, EXT1, RUNX1, LCP1, KRAS, MAP3K1, VAV1, CSF1, HOXD11, TPM3, DAXX, ZNRF3, ARNT, FAH, HEY1, WRN, CCNC, NOTCH2, NOTCH1, PTPN6, EGFR, CD79B, H3-3A, CSF3R, WNK2, CD74, SDC4, GATA3, CRLF2, TNFRSF14, C6, MT3, PPP6C, MB21D2, CBLB, SIRPA, PMS2, GNAS, TEC, GRIN2A, COL3A1, SP8, S100A7, WWTR1, CD28, CYP2C8, RLF, FIP1L1, CLIP1, MLLT6, PREX2, ZNF429, PDE4DIP, CCND1, MNX1, ALK, ERCC2, CDKN1A, F2, CEP43, H3-3B, DDX6, RHO, PTCH1, CARD11, BTK, PRDM2, DCC, TMPRSS2, EED, CDK12, SFPQ, TRRAP, KIT, FANCE, USP8, CUL3, AXIN1, RNF2, STIL, MED12, TNC, CUX1, TH, BCL3, HSP90AA1, NRG1, MLF1, KMT2D, MSH6, NUTM1, NKX2-1, TNN, NFATC2, ATP2B3, PAX3, POU5F1, MDM2, BCL11A, BCOR, XPA, YOD1, EIF4A2, AK1, TFEB, CCND3, OLIG2, PTK6, RGPD3, CALR, PPP2R1A, LZTR1, JAK3, ACVR1, GATA2, HOXA11, SUFU, EZR, SND1, MYB, SYK, KLK2, FCRL4, GAS7, NUTM2A, NACA, BRD3, SS18L1, JUN, BCR, KAT7, CDH11, GATA1, RNF213, MUC16, PAX8, ZBTB1, CDH17, PRCC, KDM6A, EPAS1, RDM1, TG, RPN1, KL, KCNJ5, SLC34A2, SDHB, SEPTIN6, DROSHA, RSPO3, TRAF7, THRAP3, MUC1, ZNF521, CCR7, F7, DDB2, SPECC1, CAMTA1, FAT3, DNAJB1, PDCD1LG2, ROS1, FUS, BLM, RARA, DDX1, CNBD1, LSM14A, HR, AKAP9, BCL7A, CRTC3, CASP8, NUTM2B, TCP1, NFKB2, APOBEC3B, ELF3, PAX5, CDC73, SUZ12, JAK2, SDHC, ECT2, SP9, SMAD4, TF, LARP4B, FAM135B, TAF15, ELL, LCK, ACKR3, ZNF331, MLLT10, IL21, RIN2, UBP1, CBFB, ERCC4, FHIT, COA1, MUTYH, CLP1, MECOM, KIAA1549, EIF3E, TAF1, KAT6B, DNM2, TRIM2, NONO, CCNB1, H3C2, FLT4, NR4A3, LARP4, POLD1, TERT, CHEK2, RGS7, CTNNA2, KTN1, RALGDS, DGCR8, CA4, ZNF384, MB, MSI2, RCC2, MYH9, CBFA2T3, EXT2, DCAF12L2, IL2, PTPRB, MYH1, PRPF40B, RBM15, ATP1A1, HOXA13, MLLT1, DDR2, VTI1A, APOB, ZMYM3, MYH11, ANK1, HSP90AB1, IKZF1, WAS, LAT, BCL9, KMT2A, PRPF4, TCL1A, BCL6, PIK3CB, COL1A1, C3, ERG, PPARG, MTCP1, GNA11, NUP98, SP1, TNF, CNOT3, ARHGEF12, HIP1, ETNK1, IDH1, MN1, NSD1, FLT3, ARHGEF1, NCOR1, LEF1, FAT4, NTRK1, ACSL6, DDX5, MITF, CLTCL1, FBLN2, LRP1, ARC, FOXO4, B2M, MAP2K4, HOXD13, MED1, TRIP11, ATIC, NIN, PAFAH1B2, RPL10, POLQ, BRCA1, RET, DRG1, DNMT3A, RABEP1, DCD, WWP2, SF3B1, PDGFB, ERC1, TP63, TCF7L2, TNFAIP3, MUC4, MPL, FGFR2, STK11, RMI2, STAG2, SOX2, NCOR2, LIFR, HERPUD1, MYCL, CREB3L1, SOCS1, BCL2, ABL1, FGFR4, PAX7, IL6, DCAF12, AK2, CD2, CDC7, ABI1, SRC, CER1, FAM131B, CD209, BUB1, SALL4, ZNF3, USP6, DEK, AKT1, HRAS, MALT1, BRAF, VHL, CARS1, FBL, BCORL1, HNRNPA2B1, RAN, RHOH, WT1, CSMD3, SFRP4, KMT2C, CDX2, IK, CIITA
Column: 41525_2021_229_MOESM2_ESM.xlsx-Supplementary_Data_1r-Unnamed_15
Caption: Table **1**  Supplementary Data 1

Genes (701): FAM135B, PDE4D, H3-3A, CDH17, ABL1, BCR, XPO1, ERG, FES, DCAF12L2, PPM1D, PIK3R1, THRA, NCOR1, CDH11, ERCC3, ZMYM3, C5, KNSTRN, LMNA, CCR7, ASXL2, PTPRK, RAP1GDS1, APC, CSF1, LARP4B, TPR, MYC, RUNX1, F7, GNAS, MSH6, IL21R, CR1, DEK, PPARG, A1CF, FBXO11, CYSLTR2, LEF1, MLLT10, FGFR2, ZNF429, ARHGAP26, UBR5, AFF4, EPS15, SLC34A2, ID1, SH2B3, KMT2D, STAG2, GRM3, SI, DGCR8, KLK2, EBF1, FKBP9, TBL1X, FLCN, RPL10, KIT, TRIM24, CSF3, CSF3R, CHST1, CBL, LCK, CXCR4, NFKBIE, ALDH2, AXIN1, TLX3, NCOA1, CHD7, MITF, TAF1, HIP1, PCBP1, PRRX1, RNF43, ECT2L, PMS2, CIITA, PRKCB, RPL5, IKBKB, CUX1, IL7R, SP8, ZNRF3, IRS4, CDC7, MSH2, ROS1, MAF, DICER1, SS18, BRAF, POU2AF1, BARD1, KDSR, RAF1, KDM6A, HERPUD1, RAD21, MTOR, IL6ST, TLX1, PAX5, PIM1, TCF3, KIF5B, CSMD3, PHOX2B, MAP2K1, AXIN2, PPP2R1A, CD79A, TENT5C, ACSL6, LMO2, SYK, MTCP1, MUC4, CA2, FNBP1, TPM4, RCC2, PTK6, RIN2, CLIP1, NAB2, SETBP1, CREB3, CA1, CCND2, SGK1, BIRC6, SEPTIN5, MAML2, KNL1, PC, LPP, AFF3, CREB1, SMAD2, FAT4, FLT3, ECT2, ITK, SDHB, TBXT, FUBP1, PTEN, SOX2, NONO, THRAP3, ITGAV, FGFR1, FANCA, STAT3, BCL7A, FANCC, ATP2B3, TFRC, XPC, EED, PTPN13, MB21D2, AKAP9, MYCN, MYH9, CER1, CEP89, CBFB, FLNA, NRG1, SPECC1, CEBPA, BRD4, CHEK2, TNN, MAP2K2, CASP8, MDM4, CD74, MLLT6, WWTR1, F5, LRIG3, PRPF4, KDM5C, NOTCH2, PAX7, TRIM27, MUTYH, FOXL2, CCR4, TP63, CDK4, PBRM1, NUTM1, EXT1, KCNJ5, EPAS1, C2, TRRAP, PTPRB, PML, PDGFB, BRCA1, SMARCD1, STRN, FBXW7, TGFBR2, NUTM2A, BCL9L, ERCC2, BAP1, COL2A1, IRF4, PDGFRA, PDGFRB, ZNF521, C7, PDE4DIP, NUP214, ATIC, ZNF331, FBL, EIF4A2, IKZF1, NT5C2, ELN, TRIP11, GNAQ, KLF4, ESR1, NCKIPSD, DDB2, CD79B, ATP1A1, GATA1, FCGR2B, PAX8, MYH1, POT1, TRIM3, SF1, RHO, FOXP1, DCTN1, PTPN11, MSN, HOXC11, LIF, TSHR, BMP5, IDH2, PRPF40B, AKT2, AK1, SHTN1, CTCF, BCL11A, APOB, EN1, ASXL1, CDK12, VAV1, CCDC6, SSX1, CBLB, POU5F1, ZFHX3, ACSL3, NRAS, ERBB3, ZEB1, KDR, KMT2C, CNOT3, TNFAIP3, CAMTA1, WRN, SMARCA4, CDH1, ERCC4, ZNF19, FAM47C, HR, CHD2, PAX3, CTNNA2, FGFR4, JAK1, RABEP1, EGFR, KAT7, ARID2, BCLAF1, AR, RLF, EML4, CHD4, ETV5, PRF1, HOXD1, FLT4, EIF3E, CRLF2, GPHN, NR4A3, ZCCHC8, MYB, SDC4, ABL2, EGF, RP1, CUL3, PRCC, DCAF12, MALT1, TFE3, PTPRT, CREB3L2, CYLD, HRAS, NCOR2, USP6, RBM10, NFKB2, MET, MN1, BLM, ELL, ERBB2, PRDM16, AFF1, HIC2, OLIG2, ATR, EZR, F3, PIK3CA, RGPD3, MDM2, CTNNB1, SS18L1, EXT2, PSD, WDCP, DROSHA, SIRPA, BCL10, FST, AMER1, DDX5, ZNF384, TAF15, C6, PTPN1, CACNA1D, NUTM2B, FANCG, PARG, CDC73, GATA2, KTN1, GLI1, TAT, CLTCL1, GATA3, POLE, SEPTIN9, EBP, DDX10, PIK3CB, ARAF, RSF1, ACVR1, COL3A1, ZRSR2, GNA11, ARID1B, TF, CD209, F12, PPFIBP1, MNX1, NF1, PHF6, GMPS, MRTFA, FOXO4, KEAP1, CLP1, BCL11B, KMT2A, LHFPL6, ERBB4, STAG1, SMARCB1, HOOK3, ETV6, ARHGAP5, TET1, JAK3, MPL, SETD2, AK2, BRD3, NT5C, RUNX1T1, EWSR1, MUC1, FGFR3, SDHA, HOXA11, GOLGA5, NDRG1, PDCD1, MED12, HIF1A, TCF12, CDC6, ELF4, DAXX, ATRX, CBFA2T3, KAT6A, WIF1, CDKN2A, MLH1, RET, SKI, AMT, APOBEC3B, CREB3L1, CCND1, ABI1, TFG, TCF7L2, TCEA1, FBLN2, TH, LZTR1, CDX2, ETV1, SH3GL1, PTCH1, BUB1B, POLD1, CRTC1, MED1, FIP1L1, CHST11, TET2, PSIP1, PF4, CREBBP, NFATC2, HSP90AA1, CTNND1, SF3B1, CLTC, STK11, TNK1, SFRP4, MYOD1, ACKR3, PABPC1, RB1, SRC, STAT6, WNK2, PWWP2A, PRDM2, TBX3, RANBP2, SMARCE1, ERCC5, BCORL1, TNC, FCRL4, H3C2, HSP90AB1, MEN1, ELF3, SRSF3, EPHA7, BCL2L1, MAP2, LRP1, MAFB, TK1, CRNKL1, CP, PCM1, CARD11, BTK, RSPO3, FANCD2, DCC, GPC3, FHIT, BMPR1A, ETNK1, NFE2L2, BCL2, KDM5A, SMAD4, CDKN2C, RECQL, HEY1, LRP1B, MYO5A, DDX6, ARID1A, STAT5B, NSD3, NBN, DDIT3, FAH, QKI, ZNF479, SP1, ALK, TNFRSF14, BCL9, DDX1, CCNB1, TSC2, FAT1, BCOR, HOXA13, TP53, ALB, RGS7, POLG, NUMA1, ZBTB16, CA4, SMC1A, FAT3, HNRNPA2B1, HOXC13, RMI2, GRIN2A, ARNT, CNTNAP2, CDH10, MMUT, SND1, CTNND2, ASPSCR1, TEC, FUS, SALL4, AKT1, TSC1, SRGAP3, ROBO2, CARS1, HOXD13, CIC, TRAF7, PLAG1, WAS, NIN, NOTCH1, LMO1, MUC16, KIAA1549, MGA, DNMT3A, RHOH, BUB1, EPHA3, JAK2, NPM1, PREX2, ACVR2A, TAL1, TRIM33, MYH11, ANK1, NTRK1, CRTC3, MLLT3, BRCA2, GK, UTY, FEN1, PRDM1, TOP1, CBLC, FOXA1, REL, EZH2, MAP3K13, GAS7, EP300, ERC1, CD28, SMO, GOPC, ARC, NUP98, TBP, ZBTB1, ATM, NSD1, PLCG1, NSD2, KL, P2RY8, WWP2, GC, TMPRSS2, WT1, OXR1, SUFU, AIP, ETV4, RNF213, PTPN6, PMS1, C3, H4C9, POLQ, NF2, NBEA, AFDN, RDM1, F2, TRIM2, CSF1R, CD274, FAM131B, MLLT1, HOXA1, CANT1, LCP1, CCNB1IP1, TG, STIL, PRKACA, MTA1, UBP1, LAT, RAD51B, PTPRC, PER1, IK, BRIP1, HNF1A, COL1A1, DDR2, USP8, SBDS, DNM2, FOXO3, ARHGEF1, RECQL4, IDH1, HLA-A, ARHGEF12, LIFR, SEPTIN6, NFE2, TPM3, SLC45A3, PALB2, SP6, KAT6B, RPN1, NTRK3, RALGDS, MECOM, FIBP, RARA, BCL3, MAP3K1, NCOA4, CNBD1, BCL6, FLI1, NKX2-1, TFEB, CNTRL, RBM15, PICALM, DNAJB1, TERT, LARP4, OTC, SPEN, NCOA2
Column: 41525_2021_229_MOESM2_ESM.xlsx-Supplementary_Data_1r-Unnamed_18
Caption: Table **1**  Supplementary Data 1

Genes (821): HLA-A, SF1, KIF5B, CD79A, LYL1, GPC3, CTNND2, MYB, MTCP1, POLQ, KAT7, SH3GL1, KDM6A, WDCP, TP63, MUC16, CNTRL, STAG1, SEPTIN9, MAFB, SMAD2, MSN, FIBP, ASXL1, KNSTRN, SMARCE1, MYO5A, MB21D2, STIL, RMI2, AFF3, DRG1, TSC1, TEC, ALB, MSH2, CDH11, FAM131B, HIP1, WIF1, H4C9, MAL, NBN, SLC45A3, LMO1, PABPC1, EPAS1, ZNF429, PIM1, DCC, PICALM, ATP1A1, CDK12, MYOD1, SHTN1, CBL, FGFR2, HSP90AB1, FNBP1, CHD4, CA2, FIP1L1, CCR7, TFEB, BIRC3, BCL9L, DROSHA, RCC2, CEBPA, TPM3, FGFR4, EWSR1, TPR, FLT3, PIK3CA, ETV4, TENT5C, TRRAP, MN1, PMS2, MNX1, FANCE, ATIC, LCP1, COX6C, NFKBIE, ACKR3, ERC1, CNBD1, WWP2, CHD2, FLI1, BRIP1, PBRM1, MTOR, NRG1, LMO2, KDM5A, ERCC4, REL, CIITA, TERT, DDX5, NUP98, DCAF12L2, RAN, MYH9, BAP1, LRIG3, TAT, PPFIBP1, SI, EN1, NOTCH2, SMARCA4, HOXC11, BMPR1A, SSX4, IL21, SOX2, RUNX1T1, NTRK3, SP9, CDH10, DCTN1, VHL, ZNRF3, KMT2D, GOLGA5, KAT6A, ERBB3, NDRG1, MAP3K13, APOBEC3B, CREBBP, NF2, SETBP1, FAM135B, CA1, CHEK2, SFPQ, TMPRSS2, RET, CARS1, CREB3, C7, XPA, EXT2, SIRPA, CACNA1D, PAX7, ALDH2, RCE1, CBFA2T3, BCL2L1, TRIM24, CNOT3, RDM1, TAL2, MEN1, COL3A1, TNFRSF17, FAM47C, TNFAIP3, ERCC3, TCF12, IL2, ESR1, TFE3, RPN1, PRKACA, MUTYH, AIP, FAT1, TNC, NR4A3, RHOH, FEV, SPEN, TNF, CCND3, FOXP1, KIT, ZNF331, PLCG1, DEK, PBX1, PAX8, JUN, CAMTA1, KAT6B, CTCF, ETV6, PTPRC, TBL1XR1, PTCH1, PRRX1, C5, SF3B1, RP1, ROBO2, NUP214, CUL3, PDE4DIP, EZH2, GMPS, HOXA13, CSMD3, ZRSR2, MLLT11, ZFHX3, CDC7, GLI1, HSP90AA1, AKAP9, RLF, WRN, ZCCHC8, SPECC1, MYH11, SKI, MED12, ECT2, BARD1, LEF1, EED, H3C2, GOPC, HMGA1, PRPF40B, RGPD3, FCGR2B, CD209, MDM2, STAT5B, CHST1, OLIG2, CLP1, BCL11A, ZNF384, PRCC, SET, ZEB1, PIERCE2, CALR, SYK, ATRX, CREB1, RNF43, DAXX, KDM5C, RAC1, PPM1D, IKZF1, HEY1, JAK3, TNFRSF14, HNF1A, PDE4D, SSX2, TCF3, MAF, CSF3R, DDX1, APOB, FANCC, EPS15, C2, ARHGAP5, TCP1, ITK, RALGDS, MTA1, TK1, RUNX1, MET, AK2, PDGFRB, FEN1, AK1, CER1, POT1, AKT2, ATP2B3, CD74, RECQL, ROS1, CDK1, ACVR1, CCDC6, JAZF1, HRAS, EPHA3, NT5C2, SSX1, HR, HERPUD1, ASXL2, FANCD2, TAF15, ARHGAP26, PWWP2A, AKT1, DCAF12, MED1, RSPO2, ZBTB16, CDH1, GNAQ, PAFAH1B2, CHIC2, MLLT1, KMT2C, NSD1, PTEN, TET2, PRDM1, NUMA1, MB, NUTM1, BTG1, DUX4, CUX1, SEPTIN5, MAP3K1, FOXL2, VAV1, CARD11, FAS, CA4, TMEM127, MAX, HIC2, SETD2, B2M, TNK1, PPP2R1A, SDC4, LCK, ID2, MUC4, FOXO1, MLH1, RPL10, C6, NUTM2A, ATF1, ERCC5, EIF1AX, PIK3CB, HOXA9, CLTC, SDHB, ASPSCR1, RAD51, TCF7L2, TET1, TLX3, CP, SMAD4, ABL1, CNTNAP2, F7, NSD2, TP53, DICER1, ABI1, EGFR, NFIB, LIFR, EP300, SEPTIN6, HOXD11, RPL5, FOXO4, RAD21, MITF, THRA, BCORL1, YOD1, MAP2K2, DCD, LAT, LRP1, ERCC2, PC, ZNF2, GPHN, KNL1, DDX10, NCOR1, LSM14A, WAS, BRD4, FH, LIF, TBXT, PARG, SP6, PRKCB, PCBP1, MLLT10, NUTM2B, ELN, C3, SLC34A2, PER1, RHOA, CANT1, SH2B3, IL6ST, PDC, CD2, STAT6, RPL22, FLNA, SOCS1, QKI, PALB2, NACA, DDR2, PSIP1, CREB3L2, WWTR1, MSH6, DDB2, SFRP4, PF4, PTPN6, COL1A1, SS18L1, RGS7, MYCL, PAX3, LPP, KCNJ5, FST, SDHC, EBF1, ERBB2, IDH2, KEAP1, ERG, JAK2, ZMYM3, COL2A1, PHOX2B, CSF1R, BRCA1, GNA11, CD79B, BCL9, PRKAR1A, SP8, LMNA, ETV1, F2, POU5F1, BMP5, IL6, FES, NRAS, NFKB2, ACSL6, TRAF7, KMT2A, FAH, GNAS, RD3, APC, TFG, FANCA, LASP1, AXIN1, OTC, YWHAE, ATM, RIN2, BRAF, HLF, ARNT, CCNC, CRTC3, TSHR, BCL10, USP6, MAML2, ELF3, MYD88, NFE2, SS18, MSI2, FCRL4, CD28, STRN, ATR, TBL1X, CDKN1A, F5, PTPN1, EGF, TRIM33, SMC1A, KTN1, ITGAV, DNAJB1, FAT4, GAS7, TGFBR2, ID1, ARID1B, DDX6, HOXD13, GRIN2A, BCL6, FBXO11, PRF1, FOXO3, RNF2, HIF1A, NCOA4, PTK6, AFDN, LRP1B, MYC, NCOA1, DGCR8, MAP2K4, UBP1, PTPRB, ETV5, COA1, FLCN, TCEA1, TRIM27, DNMT3A, KLF4, CCND2, SDHA, CDX2, CYLD, NBEA, ARAF, STAT3, FBL, IL21R, ARC, SRC, MLLT3, ELK4, FKBP9, CDC6, PMS1, HNRNPA2B1, KLK2, MT2A, PRPF4, NONO, CCNB1, CYSLTR2, CASP8, KLF6, TCL1A, PTPRT, FOXR1, IL7R, RBM10, TH, RAF1, KL, CCNE1, FBXW7, CLTCL1, PDCD1LG2, WNK2, CDH17, SMAD3, SMARCD1, MLF1, TNN, BCL2, CCND1, ANK1, OMD, SALL4, ZNF479, TPM4, CNBP, ZNF19, HOOK3, NF1, CBLB, TRIP11, RNF4, RSPO3, USP8, PHF6, KDR, SP1, ZNF521, ARID2, AK3, ABL2, MAP2, NPM1, CTNNA2, OXR1, BCLAF1, CBLC, CYP2C8, PDGFRA, TFRC, STAG2, TBX3, NCOR2, PAX5, POU2AF1, CTNNB1, IRF4, LARP4, MYCN, NSD3, PPP6C, BCL2L12, MUC1, PRDM16, TRIM3, RBM15, SBDS, ALK, GATA1, FOXA1, MRTFA, PLAG1, NCOA2, MDM4, BCL11B, H3-3B, TF, AKT3, BCOR, ZNF3, AMER1, RAD51B, TAF1, NKX2-1, S100A7, RHO, AFF4, CR1, XPO1, HMGA2, FGFR3, F12, PTPN13, WT1, F3, ELF4, CBFB, FLT4, CTNND1, CD274, FUBP1, XPC, BRD3, SUFU, MALT1, CDKN1B, BTK, KIAA1549, MPL, BCL7A, RSF1, SMARCB1, AR, STK11, SPOP, IKBKB, SRSF3, TAL1, EBP, NFATC2, HOXA11, FANCF, MAPK1, RAP1GDS1, FANCG, ARID1A, LARP4B, BLM, POLG, PDGFB, DNM2, ISX, RECQL4, EIF1, GRM3, ETNK1, SDHAF2, SGK1, MMUT, FHIT, RANBP2, CIC, CXCR4, NOTCH1, CCR4, PML, SUZ12, PTPN11, MAP2K1, HOXD1, VTI1A, KDSR, A1CF, CDC73, ACVR2A, UBR5, POLD1, NAB2, PCM1, FUS, ELL, PPARG, TOP1, LSM1, LHFPL6, ERBB4, PDCD1, CDK6, TRIM2, RB1, KRAS, FGFR1, UTY, GK, AMT, ACSL3, CHD7, CD27, FAT3, TCF7, TLX1, P2RY8, EIF4A2, EPHA7, SND1, CCNB1IP1, POLE, SMO, GC, IL7, CRTC1, CEP43, CRNKL1, CDK4, H3-3A, DDX3X, MT3, IK, FBLN2, DCT, EXT1, CHST11, PSD, MLLT6, ARHGEF12, EML4, NIN, BRCA2, BIRC6, NFE2L2, RARA, GATA2, ARHGEF1, GATA3, TSC2, PIK3R1, MECOM, TG, PREX2, ECT2L, JAK1, BCR, PRDM2, CREB3L1, AFF1, HOXC13, MGA, EZR, CHCHD7, CSF1, NTRK1, EIF3E, CEP89, LZTR1, SDHD, BCL3, IDH1, CD7, CLIP1, CRLF2, RABEP1, BUB1, CDKN2A, HMGN2, HOXA1, AXIN2, MYH1, BUB1B, CS, TFPT, THRAP3, PTPRK, ZBTB1, NCKIPSD, IRS4, SRGAP3, IST1, RNF213, TBP
Column: 41525_2021_229_MOESM2_ESM.xlsx-Supplementary_Data_1s-Unnamed_3
Caption: Table **1**  Supplementary Data 1

Genes (783): CDC73, PMS2, USP8, ACKR3, BCL2L12, TLX3, HMGA2, PAX3, CIITA, LASP1, KDM5A, ARNT, TRIM27, HLA-A, SHTN1, CCNE1, HSP90AA1, CDC6, CDH1, PDE4DIP, RGPD3, TLX1, ATP1A1, PAFAH1B2, TENT5C, GNAQ, KMT2A, EN1, CD79A, TBL1X, EP300, DDR2, WWTR1, TP63, CA4, LARP4B, BARD1, CSF1R, AKT2, MITF, EBF1, TFRC, TBL1XR1, CTNND1, IDH2, EIF1AX, IK, CARD11, TGFBR2, CUX1, GOPC, CDH17, STIL, MLLT10, ZNF384, BLM, ARHGAP5, TOP1, TNC, PAX8, CD74, SGK1, GATA3, BCL7A, PTPN13, ATP2B3, STAT3, HOXC13, PRKAR1A, CBL, UTY, AMT, CER1, RAP1GDS1, JAK1, PTPN11, MUC1, MED12, CYP2C8, ETV6, CREBBP, LSM14A, NOTCH2, IL21R, SLC34A2, NACA, DCAF12, P2RY8, FCGR2B, EXT2, PCBP1, TRIM3, CBFA2T3, PPP2R1A, ERBB2, LPP, CTCF, RANBP2, SP6, MUC4, POLQ, GPHN, KDM5C, SP1, KIAA1549, CCDC6, TNFAIP3, MDM2, GLI1, ERBB3, CANT1, CCNB1, CALR, F7, APC, SMARCD1, TRRAP, ECT2L, FUS, YOD1, PBX1, MYH9, ARHGAP26, SRSF3, EIF4A2, GAS7, HNRNPA2B1, SEPTIN5, EPS15, PMS1, DDX10, GRIN2A, CDKN1B, AFF3, PDCD1LG2, F5, NCOR2, CLTCL1, COA1, HOXD1, SUZ12, PHOX2B, AK1, RSPO3, THRAP3, SOX2, TPM4, IRS4, CR1, RGS7, CNBD1, IL6, EGF, MECOM, ELL, ALDH2, ABL2, RPL22, MED1, CDC7, CXCR4, OLIG2, MAPK1, ZNF19, BRD3, CAMTA1, CD28, STK11, GMPS, CCR4, CHD7, PTPRK, CCND3, FES, PRF1, FBL, EZR, ZBTB16, BIRC3, RBM15, BUB1B, PF4, SPECC1, FGFR4, SDHA, TAF15, CDK12, COL3A1, FBXW7, CCND1, C3, BCL3, ZNF2, RALGDS, BCLAF1, MSN, SALL4, TRIM2, TERT, KAT6A, PPM1D, IDH1, LRP1, CEP89, FCRL4, MALT1, NBEA, CDKN1A, C2, TPR, NFE2L2, HSP90AB1, JUN, CD27, CNTNAP2, ITK, LRP1B, FEN1, APOB, ERG, EPHA3, RCE1, SMC1A, PCM1, PTPN1, F2, EIF3E, WT1, VAV1, CNOT3, TBP, NCOA4, KTN1, SMARCB1, FBLN2, B2M, AR, CNBP, FANCG, SMARCA4, OTC, POLG, SI, CDKN2C, NDRG1, RECQL4, KEAP1, BCL11B, SS18L1, TRIM33, NSD1, NRG1, CRTC1, CRTC3, BCL2, CASP8, CD274, REL, TAL1, STAG2, DCT, TMPRSS2, PDC, DCTN1, RECQL, ACVR2A, ABI1, ETV1, H3-3A, USP6, NUP214, ZMYM3, FAM131B, PAX7, AMER1, THRA, JAK2, TAT, FUBP1, PIK3R1, PAX5, PREX2, SF1, NUMA1, CDH10, IST1, CHST11, CDK4, DGCR8, TRIM24, PDCD1, PRPF4, RDM1, FGFR3, IKBKB, RD3, ASPSCR1, FANCA, YWHAE, KAT6B, KIF5B, GPC3, ATRX, TPM3, TNK1, DDX3X, ELN, BTK, LHFPL6, PTPRC, NPM1, RPN1, ASXL2, CREB3, SH2B3, ELF3, SPEN, SIRPA, FIP1L1, CTNNB1, KLK2, NFE2, BCOR, C6, CYLD, SFPQ, XPC, POLD1, ALK, POU2AF1, MUTYH, MEN1, KAT7, ERCC3, ATIC, HR, SUFU, CEP43, HIP1, RAF1, MLLT1, EBP, NBN, PML, CS, BRCA2, ESR1, UBR5, SET, RHO, EGFR, FGFR2, CCR7, CLP1, FOXA1, ZNF479, TEC, EIF1, QKI, NTHL1, ROS1, CREB3L1, HOXA13, FAM47C, DICER1, FOXO3, STAG1, DDX6, STAT6, ZCCHC8, DCC, AKT3, SRGAP3, ERCC2, EWSR1, DDB2, SETBP1, TFE3, RABEP1, KMT2D, SEPTIN9, FANCE, KRAS, MAF, NUTM2B, CHD2, FEV, JAK3, GATA2, RNF2, FLT4, CLTC, MYD88, HOXA1, MAX, BUB1, MTA1, MSH2, F12, PARG, GNAS, EPHA7, CTNNA2, RB1, DEK, CD79B, TCEA1, PC, ARC, ITGAV, NRAS, ACSL6, PBRM1, PRDM16, SYK, PPFIBP1, KL, FLNA, PDGFB, POLE, CP, TET1, RARA, RHOH, C5, RPL10, PRDM2, SND1, NCKIPSD, FOXP1, NAB2, DDX1, MLF1, SP8, HIC2, MAFB, HOOK3, RET, CYSLTR2, ETNK1, LCK, HLF, NUTM2A, HEY1, MAP3K1, RUNX1, SETD2, PWWP2A, CDX2, JAZF1, BMP5, RLF, ABL1, MYB, SMAD3, SRC, TCP1, RHOA, NR4A3, AFF4, SLC45A3, TCF3, ARID2, FKBP9, MYH1, HNF1A, PRPF40B, ZNF521, TSC2, ZRSR2, STRN, ISX, NCOA2, MTOR, PIM1, H3C2, ERBB4, CEBPA, MET, ZBTB1, PTK6, RAD51B, GRM3, A1CF, CRNKL1, CSF3, AXIN1, TFPT, AKT1, HIF1A, BRCA1, MYOD1, STAT5B, MAP2, WNK2, ASXL1, NFATC2, FST, CHEK2, NT5C2, XPA, EPAS1, ECT2, H3-3B, NUP98, S100A7, NTRK1, PSD, CBFB, AIP, BRIP1, FOXO4, FH, SPOP, MAP3K13, TP53, KNL1, FLCN, PSIP1, TFEB, NTRK3, MUC16, ERC1, EED, TRAF7, WAS, MAP2K4, CSMD3, MN1, AFDN, KCNJ5, IKZF1, TNN, ZEB1, HERPUD1, PRKCB, TBX3, TG, RAD21, AXIN2, LZTR1, TCF7, FLT3, DCAF12L2, ARHGEF1, PRDM1, SDC4, NF1, NCOR1, TF, MYO5A, TFG, NCOA1, WIF1, NFKB2, TAF1, BCL11A, LSM1, AKAP9, AK2, SDHD, HOXA9, ROBO2, RUNX1T1, EXT1, FOXO1, PER1, KMT2C, GOLGA5, PTPRT, OMD, PTPN6, SKI, ARID1A, TK1, BRAF, FBXO11, SRSF2, ATR, MMUT, BCL9L, ACVR1, KLF6, CREB3L2, PPARG, PDGFRA, CARS1, MYC, POT1, PRRX1, CBLC, HOXD13, RSPO2, IL6ST, CLIP1, FNBP1, FANCC, MSI2, CD7, SMO, MLLT6, AK3, CSF3R, TCF7L2, ZNF3, PABPC1, NIN, BRD4, RNF43, MYCN, F3, CA1, PHF6, PLAG1, TSHR, FAT3, ZFHX3, NFIB, RSF1, MYH11, MGA, PLCG1, CHD4, MLH1, PTPRB, WWP2, ELK4, POU5F1, EZH2, SMAD2, TMEM127, HRAS, BCL6, TSC1, KIT, FAS, CRLF2, MAML2, PTEN, NFKBIE, SDHB, IRF4, DROSHA, SMARCE1, NKX2-1, MRTFA, FANCD2, XPO1, CDH11, OXR1, PIK3CB, RP1, BMPR1A, MAP2K2, BCL9, ETV4, ERCC4, EML4, LARP4, BCL2L1, SFRP4, ATF1, SS18, HOXD11, SH3GL1, ID1, ELF4, PDGFRB, SF3B1, LMO2, CTNND2, IL7R, DNM2, CUL3, NSD3, MLLT3, CACNA1D, KDR, BCL10, TBXT, CD2, DNAJB1, ARID1B, GC, MSH6, FGFR1, ANK1, FAT1, BIRC6, ARAF, TNFRSF14, CD209, WDCP, PRKACA, TH, GATA1, DNMT3A, BAP1, KDM6A, NOTCH1, MYCL, NF2, NUTM1, FAT4, CA2, CBLB, VHL, C7, ERCC5, GK, COL1A1, RBM10, DRG1, TCF12, FAM135B, TRIP11, SEPTIN6, NONO, WRN, NSD2, CIC, LAT, SMAD4, DDX5, BCORL1, LIFR, CDK1, ARHGEF12, CDKN2A, ZNF331, HOXA11, PICALM, KDSR, SDHAF2, CREB1, PALB2, CCND2, RPL5, LEF1, LRIG3, FOXR1, LMNA, PTCH1, FLI1, BCR, PRCC, CNTRL, ACSL3, COL2A1, TAL2, ZNRF3, RIN2, FIBP, RCC2, RNF213, PIK3CA, CHST1, DAXX, MNX1, APOBEC3B, ALB, SSX1, ZNF429, FANCF, FAH, TET2, PDE4D, ETV5, PPP6C, KNSTRN, AFF1, KLF4, UBP1, MPL, LCP1, MB21D2, HOXC11, MDM4, ATM, RAC1, CSF1, GNA11, MAP2K1
Column: 41525_2021_229_MOESM2_ESM.xlsx-Supplementary_Data_1s-Unnamed_6
Caption: Table **1**  Supplementary Data 1

Genes (791): PRDM2, MUTYH, TG, ERCC3, HERPUD1, NUP214, ARHGEF1, NF2, B2M, PHOX2B, JAK2, KAT7, MAP3K13, TPM3, CHD7, SMC1A, MAP2K4, ATRX, CDK1, OTC, VHL, MLH1, CBLB, AKT1, CIC, PMS1, EIF3E, GPHN, GNAS, PDGFRA, CNTRL, PREX2, NIN, GRIN2A, TRIM3, SEPTIN6, CER1, TRAF7, ELL, FGFR3, IRF4, F3, TF, RALGDS, SF1, ECT2, ERC1, THRA, TLX1, FIBP, PTPRC, LSM14A, PTPN6, PICALM, IDH2, CCR7, CSF3R, FLT4, CHCHD7, NT5C2, PIM1, NFIB, TFRC, RAD51, SF3B1, AR, FKBP9, CUX1, CLTC, PRKAR1A, PF4, RLF, ACSL6, FEV, LARP4, KDM5C, SDHC, ELK4, TCL1A, POLE, EPAS1, MLLT1, AFDN, BCL2L1, WNK2, ALK, POLG, RNF2, APOB, MEN1, GK, TRIM2, MGA, MUC16, C6, RANBP2, FNBP1, BMPR1A, CD274, BRCA1, TPR, BRAF, BCOR, C7, CTNNB1, MPL, CDK4, RPL10, TCF7, CREB1, POT1, COL2A1, CDH10, ETV6, AFF1, IST1, DEK, ATIC, TFE3, ARHGAP26, KLK2, TNF, FANCG, FES, HNF1A, CDC73, MAP2K2, WT1, MAPK1, SUFU, DNMT3A, ERBB3, CSF3, CTNNA2, NBEA, LASP1, CCNE1, CRTC1, LRP1B, FAM131B, PWWP2A, HSP90AB1, ASXL2, HSP90AA1, NAB2, FHIT, ARID1A, RSPO3, BIRC3, PPARG, RECQL, ZNF2, ROS1, NBN, RP1, KLF6, DRG1, BRCA2, CTCF, PSIP1, BUB1B, DROSHA, CA2, BRD4, RAN, FLNA, AFF4, BCL10, F5, RUNX1T1, AXIN1, ERCC4, AXIN2, PBX1, CHD4, NRAS, PC, ARID2, NSD2, MYOD1, TNFRSF14, BMP5, SMAD3, HR, FLCN, CCDC6, KDM6A, WIF1, DAXX, IL6, DNM2, SH3GL1, CA4, RPL22, KIT, FAM135B, ASPSCR1, FANCC, IL7R, TOP1, IK, SETD2, BCL2, HOXD1, LZTR1, SS18, ZNF3, CCNC, FAT4, SP8, SND1, TET1, ITGAV, IKBKB, DCTN1, BRIP1, NONO, FOXP1, NFKB2, COL1A1, TFEB, FBL, NCOA1, SI, POLQ, SMARCD1, RAD21, CDKN1B, MSH6, MT3, KNL1, PSD, ZNF331, STRN, CD27, PRKCB, EPHA3, GOLGA5, CUL3, F7, CLP1, TAL1, CBFB, HLF, FANCA, COL3A1, PRF1, CRNKL1, GNAQ, CSF1R, GMPS, MUC4, DDX6, SUZ12, FCRL4, FAS, PDGFRB, TNFAIP3, CTNND2, SRSF3, LRP1, U2AF1, ERCC2, SLC45A3, KLF4, EIF1, LMNA, CDC6, PAX7, LAT, DDX3X, BTK, NTHL1, PTPN13, RHOA, FBLN2, MYC, FSTL3, GLI1, VTI1A, ZRSR2, TH, MN1, TENT5C, ABL2, HOXA13, ZNRF3, PAFAH1B2, FOXR1, H3-3A, LHFPL6, FBXO11, FANCD2, LYL1, CDH1, THRAP3, PPP6C, SS18L1, BUB1, TFG, SRGAP3, SP9, USP8, FIP1L1, RNF213, AK1, DDX10, DCC, RAC1, LCP1, HIP1, F2, ERG, F12, MUC1, MAX, TNFRSF17, MDM2, KCNJ5, CD79B, BCL7A, FBXW7, PTPN1, ETV5, RIN2, MTCP1, TAF1, PPM1D, JAK3, RHO, PRPF4, GAS7, FST, FOXO1, HMGN2, XPA, PRDM1, LARP4B, DCD, DDIT3, ATP1A1, ALB, CYSLTR2, EBP, HIF1A, NFATC2, AIP, KRAS, MB21D2, LIFR, RET, WRN, MAP3K1, CD79A, NSD1, PHF6, KIAA1549, LMO1, LPP, FUBP1, CHEK2, CDX2, BCL11B, CHIC2, PTCH1, DCT, MED1, CARS1, DDX5, CAMTA1, IKZF1, TSC2, NR4A3, SPEN, CHST11, PABPC1, CALR, BCL3, DDB2, ERBB2, AK2, BCL9L, TNN, SGK1, YWHAE, STAT3, FOXO3, PLAG1, PAX3, WAS, RECQL4, MNX1, SKI, KDSR, CBLC, PML, RD3, CP, RCE1, MRTFA, SMAD4, ERCC5, ATM, PRPF40B, TCF12, EIF4A2, UBR5, H3-3B, HOOK3, TBXT, MYH9, RABEP1, S100A7, NTRK1, PPP2R1A, SALL4, ASXL1, RGS7, MTA1, TCF7L2, POU5F1, BCORL1, GNA11, TAT, FH, CRTC3, CD28, NUTM2A, ITK, CSF1, ETNK1, REL, XPO1, SFRP4, BCR, TRIM33, SDHD, GC, RHOH, TFPT, TRRAP, NSD3, IL21R, BCLAF1, SSX1, JAZF1, SEPTIN9, SMO, SPOP, RAD51B, KDM5A, DNAJB1, HMGA2, C2, MED12, RAP1GDS1, CDK6, STAT5B, PMS2, ZNF19, ERBB4, ID1, SHTN1, GATA1, GPC3, ZEB1, RBM15, MYB, RGPD3, PRKACA, PRDM16, FAT3, KTN1, MYO5A, SYK, PAX5, CREB3L2, RDM1, ZMYM3, EZR, PALB2, CNBD1, CD209, ETV4, CACNA1D, PDGFB, RPN1, ETV1, HOXD13, TP63, AKT3, OXR1, MB, STK11, HOXC13, MITF, MLF1, MECOM, RPL5, NRG1, KNSTRN, ACVR1, CD74, TNK1, EXT1, TET2, PTK6, NDRG1, MSH2, PPFIBP1, RUNX1, KMT2D, MAP2, LMO2, MLLT10, WWP2, FAT1, MLLT3, TRIP11, RNF43, RSPO2, ZNF429, CASP8, TGFBR2, KEAP1, CEP89, CCNB1IP1, FAH, IL6ST, CHD2, CNOT3, RBM10, LIF, CDKN1A, BCL11A, ZNF479, SIRPA, NTRK3, ARHGEF12, DDX1, TBL1X, CXCR4, C5, CNBP, HOXA1, FANCE, TRIM24, PAX8, CSMD3, SDHB, MT2A, C3, EWSR1, CYLD, LRIG3, NOTCH2, TMPRSS2, ROBO2, HRAS, CD2, EGF, PDCD1, ZFHX3, BARD1, HEY1, ELF3, AFF3, HNRNPA2B1, CCNB1, FOXO4, SDHAF2, PIK3R1, MSN, MALT1, EPS15, A1CF, WDCP, CRLF2, PRCC, AKAP9, TEC, JAK1, ARHGAP5, PTEN, ATP2B3, TAF15, SP1, NFKBIE, GOPC, ELN, FLT3, NCOR1, APOBEC3B, IL21, ESR1, HOXD11, RNF4, SET, RMI2, PLCG1, CREB3, GATA2, NUP98, ID3, ATF1, NCOA2, TCF3, BCL2L12, SMAD2, BLM, KDR, IL2, CREB3L1, PRRX1, KMT2A, SFPQ, ANK1, CREBBP, FUS, CCND1, MET, CYP2C8, P2RY8, PTPN11, LSM1, NOTCH1, CNTNAP2, ATR, HOXA9, VAV1, FLI1, TPM4, ISX, TSHR, STAG2, ABI1, TBX3, NACA, DDR2, XPC, BIRC6, KMT2C, SSX2, MAL, MDM4, BAP1, EP300, MYH11, SPECC1, NFE2L2, NPM1, ARNT, EBF1, TMEM127, CDH17, EED, CLIP1, PDE4D, SMARCA4, SDC4, ZBTB16, IL7, ZNF521, CDK12, COX6C, MMUT, SEPTIN5, POLD1, AMT, EPHA7, HMGA1, TBL1XR1, DGCR8, CBL, SBDS, FCGR2B, HLA-A, CDKN2A, FGFR2, CD7, CCND3, PTPRK, NCOR2, MLLT6, TBP, NUMA1, ECT2L, PCM1, MYD88, TNC, WWTR1, FGFR4, ABL1, ZNF384, CTNND1, CR1, POU2AF1, PBRM1, CARD11, PTPRB, PIERCE2, DICER1, EML4, PARG, KAT6B, QKI, TERT, CS, NUTM2B, USP6, SMARCE1, ARID1B, RCC2, TP53, STIL, DUX4, GATA3, TSC1, PIK3CA, CDH11, ZBTB1, KIF5B, MYH1, CANT1, SMARCB1, PDC, UBP1, FGFR1, BCL6, SRC, ARAF, SETBP1, TCEA1, CIITA, BCL9, NCKIPSD, STAT6, NF1, EIF1AX, PER1, ALDH2, NCOA4, ACSL3, EXT2, CDC7, MTOR, UTY, LCK, BRD3, TRIM27, RB1, MLLT11, SDHA, IDH1, AKT2, CEP43, LEF1, TCP1, MAML2, ELF4, EGFR, PDCD1LG2, RAF1, GRM3, NUTM1, STAG1, RARA, ZCCHC8, CBFA2T3, NT5C, DCAF12, CA1, CLTCL1, MSI2, TK1, ACVR2A, CCND2, EZH2, PIK3CB, AK3, MAP2K1, ID2, SLC34A2, PDE4DIP, RSF1, KL, KAT6A, COA1, PTPRT, APC, SH2B3
Column: 41525_2021_229_MOESM2_ESM.xlsx-Supplementary_Data_1s-Unnamed_9
Caption: Table **1**  Supplementary Data 1

Genes (612): H3-3A, LARP4, MLLT3, ERCC5, GOLGA5, CHD7, SGK1, TFRC, MAX, ID3, CDKN1A, DNMT3A, ATP1A1, EBF1, MET, HOXA13, AFF4, SYK, DCAF12, CCNB1IP1, BCL11B, XPO1, RUNX1, DCC, TRIM2, TET1, GAS7, APC, FAH, A1CF, ERBB4, RET, OLIG2, RNF4, PRDM1, CDH10, FUS, EPAS1, DDX5, ABL2, LMO2, NFATC2, LPP, PAX5, ARC, BUB1B, RNF43, SMAD3, EIF1AX, ZNF2, DEK, GPHN, POU5F1, PDE4D, GNAQ, FBL, TBXT, RIN2, CP, TRIM3, LEF1, GOPC, UBR5, TRRAP, MDM2, RCC2, GNAS, WT1, MECOM, RALGDS, ANK1, EXT1, ZNF331, PRDM16, PPP6C, TBX3, PHOX2B, SPOP, XPA, MALT1, FAM135B, PTK6, TP53, ERCC3, PAX8, RHO, ABI1, HOXC11, DRG1, RBM15, PABPC1, LSM1, WWP2, CDKN1B, RSPO3, CDC6, FLI1, CTNNB1, ELK4, NOTCH1, HERPUD1, MDM4, TOP1, EP300, CREB3L2, CCND2, CDX2, TP63, CACNA1D, HMGN2, QKI, FANCF, MYC, DCTN1, RABEP1, CCDC6, MB21D2, ELF4, RARA, GRM3, ACSL6, FUBP1, CCND1, MYO5A, SEPTIN9, ZBTB16, ITGAV, CHST11, F3, RPL10, RSF1, C3, IRF4, CSF1, CCNE1, EZR, PRKACA, CDK6, TCEA1, DDR2, CHIC2, PIK3CB, DDX3X, HOXA11, CYP2C8, SUZ12, CSMD3, ARID2, AFF1, ARID1B, RAP1GDS1, BRCA2, DCT, EIF1, ETV4, ETV6, NFE2L2, KTN1, FCRL4, YOD1, MED1, PSIP1, MUC4, LARP4B, GC, BRD3, PPP2R1A, SEPTIN6, GLI1, SFPQ, EIF3E, GK, AKAP9, DDB2, MAP2, AMER1, PIK3R1, ARAF, CD28, TFG, TCP1, HOXC13, GPC3, OTC, RAD51, CUL3, C7, SMARCA4, EGFR, TBP, YWHAE, PTPN1, DAXX, MPL, MAL, NR4A3, RECQL4, TMPRSS2, TRIM24, ETV1, SRC, KAT6B, RAD21, XPC, PTCH1, ELF3, FGFR4, HLF, FHIT, ESR1, F2, PLCG1, IDH1, PIM1, TPR, PDGFB, JUN, TERT, KL, BCL2L12, TAL2, CBLB, BCL9L, TK1, MAP2K4, TPM4, HLA-A, PRKCB, DDX10, CR1, KIT, ROBO2, CCR4, CHEK2, SRSF3, SDHC, AKT2, MGA, PLAG1, BCL11A, MAFB, FST, MB, AKT3, DNM2, GATA2, BCL10, KLF6, ABL1, HOOK3, SKI, ARHGAP5, RMI2, PTPRB, RNF213, TBL1XR1, SMC1A, SRGAP3, SMARCB1, IK, SMARCD1, CHST1, ACVR1, NSD3, CIITA, NFKB2, WAS, BCL9, CBL, CREBBP, SOCS1, ATM, BTG1, EED, RANBP2, TGFBR2, BCL2, KNSTRN, ATP2B3, USP6, ACKR3, BRD4, ETV5, SFRP4, CCND3, DDX6, ETNK1, CCNC, LSM14A, ERCC4, SDHD, ZNF521, RSPO2, NUMA1, KDR, PDGFRB, CA2, TMEM127, FNBP1, CREB3L1, RAF1, LRP1B, ZFHX3, ITK, KDM5A, SHTN1, FGFR2, COL3A1, TCF3, EPHA7, CER1, RBM10, ALK, BRIP1, JAZF1, TSC2, ERC1, HMGA2, CTCF, DCD, FOXA1, BUB1, SF1, POLQ, CD7, SMAD2, ASXL2, SALL4, NCOA1, MYH9, SMARCE1, PDC, C6, PIK3CA, ECT2L, TET2, PRDM2, CDH11, CLTC, PML, SS18, ZNF3, CRTC3, NPM1, MMUT, ID2, FOXO1, BARD1, ERCC2, CTNND1, SI, CDKN2A, DGCR8, STAT3, MYCN, MYB, TEC, NUTM2A, SOX2, VHL, LRP1, TRIM33, CXCR4, EIF4A2, CDH1, SSX1, TSC1, IL6ST, NUTM1, PBX1, STAT5B, UBP1, CTNND2, DICER1, ROS1, ELL, EBP, MLLT11, CTNNA2, LIFR, FLT4, ARHGEF12, JAK3, IL7R, MAP3K13, MAPK1, H3-3B, AFF3, SIRPA, ZNF429, CCR7, CDK12, PTPN13, SND1, BCR, PRPF40B, TRIP11, AMT, MLLT10, KIAA1549, BMP5, EPHA3, GRIN2A, CS, NONO, HOXA9, BMPR1A, RUNX1T1, RAC1, THRA, MLF1, FOXO3, NF2, BLM, PRRX1, MN1, RAD51B, TSHR, FGFR1, CD79A, OMD, SP8, BRAF, PCM1, WIF1, HOXD11, KLF4, AXIN2, BAP1, CNTNAP2, PHF6, CARD11, HSP90AA1, FANCA, FCGR2B, PDCD1LG2, NF1, MSN, PSD, MSH6, CEP43, RLF, REL, PER1, HIC2, HNRNPA2B1, RGPD3, FOXO4, P2RY8, C2, FOXL2, KIF5B, NUTM2B, TENT5C, LCP1, KDM6A, PTPN11, MYOD1, RGS7, KDSR, PTPRT, MAP2K1, BCLAF1, CARS1, CBFA2T3, ERBB3, ZNF384, IKBKB, PALB2, MRTFA, CSF1R, SMO, PDE4DIP, KNL1, TNN, F12, CHCHD7, BCORL1, ASXL1, BIRC6, NTRK3, STAG1, PTPRK, EPS15, CYSLTR2, CANT1, POU2AF1, ACVR2A, CHD4, STRN, CD79B, IKZF1, CSF3R, NBEA, KMT2A, NAB2, PRKAR1A, IST1, NOTCH2, GMPS, CBFB, FKBP9, VTI1A, LHFPL6, HEY1, AK3, CUX1, KLK2, CREB1, PPFIBP1, LASP1, LZTR1, ARID1A, FEN1, TFE3, KDM5C, ARHGAP26, ZNRF3, CAMTA1, BCL2L1, COA1, AR, PAX7, KRAS, NUP214, CD209, ELN, BTK, COL1A1, NFKBIE, WWTR1, ACSL3, HIF1A, PREX2, EML4, SPEN, TBL1X, IL21R, SLC34A2, TCF7, KAT6A, MLLT1, KMT2D, SMAD4, NSD2, BCL7A, KMT2C, FGFR3, RHOA, HOXA1, KAT7, CEP89, MUC16, ISX, RNF2, MLLT6, FAT1, MT2A, PAX3, BIRC3, BCOR, NKX2-1, MTOR, CDK1, ATRX, TLX1, PTPRC, FBLN2, IL2, NCOR2, FH, CNBP, SH2B3, NSD1, SDHB, SET, ASPSCR1, SDHA, ARNT, ID1, IL7, MAF, CRTC1, AXIN1, PDGFRA, TRIM27, RPN1, PTEN, TAT, FANCD2, ZCCHC8, LIF, TNF, RHOH, TCF7L2, NFIB, SLC45A3, CDKN2C, HIP1, LMNA, MLH1, MSI2, AK2, TCF12, CDC73, TF, FOXP1, BCL3, PRPF4, TNFRSF17, HSP90AB1, CHD2
Column: 41525_2021_229_MOESM2_ESM.xlsx-Supplementary_Data_1s-Unnamed_12
Caption: Table **1**  Supplementary Data 1

Paper: PMC8361094 (part 19 of 21)
